Paper: PMC4482623 (part 34 of 41)
Source: Rummagene, which extracts columns of genes from supplementary tables. Genes are given as human symbols even where the study used another organism, and not in the table's order.

Column: pone.0130743.s007.xls-Top_15-Unnamed_6
Genes (2416): AATF ABCF1 ABRAXAS1 ABRAXAS2 ACD ACIN1 ACLY ACTA2 ACTB ACTL6A ACTN1 ACTN4 ACTR5 ACTR8 ACVR1 ADAR ADD1 ADH5 ADNP ADNP2 ADRB2 ADRM1 AEBP2 AFAP1L2 AFF1 AFF4 AGFG1 AGL AGO4 AHCTF1 AHNAK AHR AICDA AIFM1 AIRE AKAP8 AKAP8L ALKBH5 ALYREF AMER1 ANAPC1 ANAPC10 ANAPC13 ANAPC16 ANAPC2 ANAPC4 ANAPC5 ANAPC7 ANKRD28 ANKS1A ANKS1B ANP32A ANP32B ANP32E ANXA1 ANXA7 AP2M1 APAF1 APBB1 APC APEH APEX1 API5 APLP2 APP APPL1 AQR AR ARGLU1 ARID1A ARID1B ARID2 ARID3A ARID4A ARID4B ARID5A ARID5B ARIH2 ARL2 ARNT ASB9 ASCC1 ASCC3 ASF1A ASF1B ASH2L ASXL1 ATAD5 ATF1 ATF2 ATF3 ATF4 ATF6 ATF6B ATF7 ATF7IP ATM ATN1 ATR ATRIP ATRX ATXN1 ATXN2 ATXN2L ATXN3 ATXN3L ATXN7 ATXN7L3 AURKA AURKB AURKC AXIN1 AXIN2 BABAM2 BACH1 BACH2 BAG1 BAG3 BAG4 BAIAP2L1 BANF1 BANP BAP1 BARD1 BASP1 BATF BATF2 BATF3 BAZ1A BAZ1B BAZ2A BCAR1 BCAS2 BCCIP BCL11A BCL11B BCL3 BCL6 BCLAF1 BCOR BCORL1 BCR BHLHE40 BHLHE41 BIRC5 BIRC7 BLM BMAL1 BMI1 BMS1 BOP1 BPTF BRCA1 BRCA2 BRCC3 BRD2 BRD4 BRD7 BRD8 BRF1 BRIP1 BRIX1 BRMS1 BRMS1L BRWD1 BTAF1 BTBD10 BTG1 BTK BTRC BUB1 BUB1B BUB3 BUD23 BUD31 BYSL C1D CABIN1 CACNA1A CACYBP CAD CALCOCO2 CALM3 CAMK1 CAMK2G CAMKK2 CAND1 CAPN2 CARM1 CASC3 CASK CASP2 CASP6 CASP8AP2 CASP9 CAVIN1 CBFA2T2 CBFA2T3 CBFB CBL CBLB CBLC CBX1 CBX2 CBX3 CBX4 CBX5 CBX6 CBX7 CBX8 CCAR1 CCAR2 CCDC85B CCNA1 CCNA2 CCNB1 CCNB2 CCNC CCND1 CCND2 CCND3 CCNE1 CCNE2 CCNF CCNG1 CCNH CCNT1 CCNT2 CCT5 CD2BP2 CD81 CD82 CDC16 CDC20 CDC23 CDC26 CDC27 CDC34 CDC37 CDC40 CDC42 CDC45 CDC5L CDC6 CDC7 CDC73 CDCA2 CDCA7L CDCA8 CDK1 CDK11A CDK12 CDK13 CDK2 CDK20 CDK2AP1 CDK4 CDK6 CDK7 CDK8 CDK9 CDKN1A CDKN1B CDKN1C CDKN2A CDKN2AIP CDKN2C CDT1 CDV3 CDYL CEBPB CEBPD CEBPE CEBPG CEBPZ CECR2 CELF1 CENPA CENPB CENPF CENPI CENPP CENPT CENPU CEP152 CEP350 CEP43 CEP70 CFL1 CFTR CHAF1A CHAF1B CHCHD3 CHD1 CHD1L CHD3 CHD4 CHD7 CHD8 CHEK1 CHEK2 CHFR CHRAC1 CHTF18 CHTF8 CIITA CIRBP CIRSR CKB CKS1B CLIC4 CLK1 CLK2 CLK3 CLN3 CLOCK CLP1 CLPX CLSPN CNBP CNDP2 CNOT1 CNOT12 CNOT2 CNOT4 CNOT8 CNOT9 COIL COMMD1 COMMD5 COMMD6 COP1 COPS2 COPS3 COPS4 COPS5 COPS6 COPS7A COPS7B COPS8 CPNE1 CPS1 CPSF1 CPSF2 CPSF3 CPSF6 CPSF7 CRABP2 CRBN CRCP CREB1 CREB3 CREBBP CREM CRK CRNKL1 CRTC2 CRY1 CRY2 CRYAA CRYAB CRYGC CSE1L CSK CSNK1E CSNK2A1 CSNK2A2 CSNK2B CSRP1 CSTF1 CSTF2 CSTF2T CSTF3 CTBP1 CTBP2 CTCF CTDP1 CTNNB1 CTNNBL1 CTR9 CUEDC2 CUL1 CUL2 CUL3 CUL4B CUL5 CUL7 CUX1 CWC15 CWC22 CXXC1 DACH1 DAG1 DAP3 DAPK3 DARS1 DAXX DAZAP1 DAZAP2 DAZL DBF4 DBP DCAF1 DCAF17 DCAF6 DCAF7 DCLRE1B DCLRE1C DDB1 DDB2 DDIT3 DDX1 DDX11 DDX17 DDX18 DDX21 DDX23 DDX24 DDX27 DDX31 DDX3X DDX41 DDX42 DDX46 DDX47 DDX5 DDX50 DDX52 DDX54 DDX56 DEK DFFB DGCR8 DHFR DHX15 DHX16 DHX36 DHX38 DHX8 DHX9 DIDO1 DIS3 DKC1 DLX2 DLX5 DMAP1 DNAJA3 DNAJB1 DNAJB11 DNAJB6 DNAJB9 DNAJC7 DNAJC8 DNMT1 DNMT3A DNMT3B DNTTIP1 DNTTIP2 DOT1L DPF1 DPF2 DPF3 DPH1 DPY30 DR1 DRG1 DSCC1 DSN1 DTL DTX3L DUSP1 DUSP11 DUSP9 DVL2 DYRK1A DYRK1B DYRK2 E2F1 E2F3 E2F4 E2F5 E2F6 E4F1 EAF1 EBNA1BP2 ECD ECPAS ECT2 EDNRA EED EEF1A1 EEF1A2 EEF1B2 EEF1E1 EEF1G EEF2 EEF2K EFCAB6 EFTUD2 EGLN1 EGLN3 EGR1 EHMT1 EHMT2 EID2 EIF2AK2 EIF3A EIF3B EIF3C EIF3CL EIF3D EIF3F EIF3H EIF3I EIF3J EIF3L EIF4A1 EIF4A3 EIF4EBP1 EIF4G1 EIF4G2 EIF5 EIF5A EIF6 ELAC2 ELAVL1 ELF1 ELF3 ELF4 ELK1 ELL ELL2 ELOA ELOB ELOC ELP1 ELP2 ELP3 ELP4 EMD ENC1 ENO1 ENY2 EP300 EP400 EPAS1 EPC2 EPM2A EPOR EPRS1 ERBB3 ERBB4 ERBIN ERCC1 ERCC2 ERCC3 ERCC4 ERCC5 ERCC6 ERCC8 ERG ERRFI1 ESCO1 ESCO2 ESPL1 ESR1 ESR2 ESRRA ESRRG ETHE1 ETS1 ETS2 ETV1 ETV4 ETV5 ETV6 EWSR1 EXO1 EXOSC10 EXOSC2 EXOSC3 EXOSC4 EXOSC5 EXOSC6 EXOSC7 EXOSC9 EZH1 EZH2 FAF1 FAN1 FANCA FANCB FANCC FANCD2 FANCE FANCF FANCG FANCI FANCL FANCM FAU FBH1 FBL FBXL3 FBXO11 FBXO22 FBXO25 FBXO3 FBXO5 FBXO7 FBXO8 FBXW11 FBXW7 FEM1B FEN1 FGF1 FGFR1OP2 FGFR2 FHL1 FHL2 FHL3 FHOD1 FIP1L1 FKBP3 FKBP4 FKBP5 FLI1 FLII FLNA FMR1 FNBP4 FOS FOSL1 FOSL2 FOXM1 FOXO1 FOXO3 FOXO4 FOXP1 FOXP3 FRG1 FTSJ3 FUBP1 FUS FXR1 FYTTD1 FZR1 G3BP1 GABPA GADD45A GADD45B GADD45G GAR1 GATA1 GATA3 GATA4 GATAD2A GATAD2B GCM1 GEMIN4 GEMIN5 GEMIN6 GFI1 GHR GINS1 GINS2 GINS3 GINS4 GLI1 GLI3 GLYR1 GMEB1 GMNN GNAI3 GNB1 GNL2 GNL3 GNL3L GPKOW GPS1 GPS2 GRB2 GRK2 GRK5 GRWD1 GSK3B GTF2A1 GTF2A2 GTF2B GTF2E1 GTF2E2 GTF2F1 GTF2F2 GTF2H1 GTF2H2 GTF2H3 GTF2H4 GTF2H5 GTF2I GTF3C1 GTF3C2 GTF3C3 GTF3C4 GTF3C5 GTPBP4 H1-0 H1-1 H1-10 H1-2 H1-3 H1-4 H1-5 H2AC1 H2AC11 H2AC13 H2AC14 H2AC15 H2AC16 H2AC17 H2AC18 H2AC20 H2AC21 H2AC4 H2AC7 H2AC8 H2AX H2AZ1 H2AZ2 H2BC12 H2BC13 H2BC21 H2BC26 H2BC3 H2BC5 H3-3A H3-4 H3C1 H3C14 H3C15 H3C2 H3C6 H4C1 H4C11 H4C12 H4C13 H4C14 H4C15 H4C16 H4C2 H4C3 H4C4 H4C5 H4C6 H4C8 H4C9 HABP4 HADHA HAND2 HAT1 HBP1 HCFC1 HCFC2 HDAC1 HDAC10 HDAC11 HDAC2 HDAC3 HDAC4 HDAC5 HDAC6 HDAC7 HDAC8 HDAC9 HDGF HDGFL2 HDLBP HEATR1 HECW2 HELLS HELZ HERC2 HERC3 HERC4 HES1 HEXIM1 HEXIM2 HIC1 HIF1A HIF1AN HINT1 HIPK1 HIPK2 HIPK3 HIRA HIRIP3 HIVEP2 HJURP HLTF HMG20A HMG20B HMGA1 HMGA2 HMGB1 HMGB2 HMGN1 HMGN2 HMGN3 HNF1A HNF4A HNRNPA0 HNRNPA1 HNRNPA2B1 HNRNPA3 HNRNPAB HNRNPC HNRNPCL1 HNRNPD HNRNPDL HNRNPF HNRNPH1 HNRNPH2 HNRNPH3 HNRNPK HNRNPL HNRNPM HNRNPR HNRNPU HNRNPUL1 HNRNPUL2 HOXA11 HP1BP3 HR HSF1 HSF2 HSP90AA1 HSP90AB1 HSPA1A HSPA1B HSPA2 HSPA4 HSPA5 HSPA8 HSPA9 HSPB1 HSPB2 HSPB8 HSPH1 HTATSF1 HTT HUS1 HUWE1 IBTK ICE2 ID1 ID2 ID3 IFI16 IFRD1 IGF2BP1 IGF2BP2 IGF2BP3 IK IKBKB IKZF1 IKZF2 IKZF3 IKZF4 ILF2 ILF3 ILK IMPDH2 INCENP ING1 ING2 ING3 ING4 ING5 INO80 INO80B INO80C INO80D INO80E INPP5D INTS1 INTS10 INTS11 INTS12 INTS2 INTS3 INTS4 INTS5 INTS6 INTS7 INTS8 INTS9 IPO11 IPO4 IPO5 IPO7 IPO8 IPO9 IQGAP1 IRF1 IRF2 IRF2BP2 IRF3 IRF5 IRF8 IRS1 ISG15 ISL1 ISY1 ITCH ITGA4 ITGB1 ITGB3BP IWS1 JADE1 JDP2 JMJD6 JUN JUNB JUND KANSL1 KARS1 KAT2A KAT2B KAT5 KATNA1 KCNH2 KCTD10 KCTD13 KDM1A KDM1B KDM2A KDM2B KDM3A KDM3B KDM4A KDM4B KDM4C KDM5A KDM5B KDM5C KDM6A KDM6B KDR KEAP1 KHDRBS1 KHDRBS2 KHDRBS3 KHSRP KIF1A KIF4A KIFAP3 KIT KLF1 KLF11 KLF13 KLF4 KLF5 KLF6 KLF8 KLF9 KLHDC2 KLHL7 KMT2A KMT2E KMT5A KMT5C KNL1 KPNA1 KPNA2 KPNA3 KPNA4 KPNA6 KPNB1 KRR1 KRT14 KRT18 KRT8 L3MBTL1 L3MBTL2 LARP7 LARS1 LAS1L LBR LCP2 LDB1 LDHA LDHB LDOC1 LEF1 LEMD3 LEO1 LGALS1 LGALS7 LIG3 LIN37 LIN52 LIN54 LIN9 LMNA LMNB1 LMNB2 LMO2 LMO7 LPP LRPPRC LRRC59 LRRFIP1 LSM1 LSM10 LSM2 LSM4 LSM6 LSM7 LTV1 LUC7L LUC7L2 LUC7L3 LYAR LYN MACROH2A1 MACROH2A2 MAD1L1 MAD2L1 MAD2L1BP MAD2L2 MAEA MAF MAFF MAFG MAFK MAGEA11 MAGEA2 MAGOH MAML1 MAP2 MAP3K1 MAP3K2 MAPK1 MAPK10 MAPK13 MAPK14 MAPK3 MAPK6 MAPK8 MAPK9 MAPKAPK2 MAPKAPK5 MAPT MARCKS MARK2 MATK MATR3 MAX MBD1 MBD2 MBD3 MBD3L1 MBD4 MBIP MBNL1 MCL1 MCM10 MCM2 MCM3 MCM4 MCM5 MCM6 MCM7 MCRS1 MDC1 MDFI MDH2 MDM2 MDM4 MDN1 MEAF6 MECOM MECP2 MED1 MED10 MED11 MED12 MED13 MED13L MED14 MED15 MED16 MED17 MED18 MED19 MED20 MED21 MED22 MED23 MED24 MED25 MED26 MED27 MED28 MED29 MED30 MED31 MED4 MED6 MED7 MED8 MED9 MEF2A MEF2C MEF2D MEN1 METTL1 MEX3B MGA MGMT MGST3 MIB1 MIER1 MITF MKI67 MKNK2 MLF2 MLH1 MLLT1 MLLT3 MMS19 MNAT1 MOB2 MORC3 MORF4L2 MOV10 MPG MPHOSPH10 MRE11 MRPL58 MRPS15 MRPS23 MRTFA MRTO4 MSH2 MSH3 MSH4 MSH6 MSL2 MSL3 MSX1 MSX2 MT1X MTA1 MTA2 MTA3 MTDH MTF2 MTREX MUC1 MUL1 MUTYH MVD MVP MX1 MYB MYBBP1A MYBL1 MYBL2 MYC MYCBP2 MYCN MYEF2 MYO1C MYOCD MYOD1 MYOF MYOG MYPN MYSM1 NAA10 NAA38 NACA NACC1 NAF1 NAP1L1 NAP1L4 NASP NAT10 NBN NBR1 NCAPD3 NCAPG2 NCAPH2 NCBP1 NCBP2 NCK1 NCKIPSD NCOA1 NCOA2 NCOA3 NCOA4 NCOA5 NCOA6 NCOR1 NCOR2 NDN NEDD4 NEDD4L NEDD8 NEDD9 NEK2 NEK6 NEK9 NELFA NELFB NELFCD NELFE NF1 NF2 NFATC1 NFE2L1 NFE2L2 NFE2L3 NFIA NFIC NFIL3 NFKB1 NFKB2 NFKBIA NFKBIB NFRKB NFX1 NFYA NFYB NFYC NGDN NHERF2 NHLRC1 NHP2 NIFK NIPBL NKAP NKRF NKX3-2 NLK NMD3 NME1 NME2 NMI NOC2L NOL11 NOL6 NOL9 NOLC1 NONO NOP10 NOP14 NOP16 NOP2 NOP53 NOP56 NOP58 NOS3 NOSIP NOTCH1 NOTCH2 NPAS2 NPAT NPLOC4 NPM1 NPM3 NR0B1 NR0B2 NR1D1 NR1D2 NR1H2 NR1H3 NR1H4 NR1I2 NR2C1 NR2C2 NR2E1 NR2F1 NR2F2 NR2F6 NR3C1 NR3C2 NR4A1 NR4A2 NR5A1 NRBP1 NRF1 NRIP1 NSD2 NSD3 NSFL1C NSMCE1 NSMCE2 NSMCE3 NSMCE4A NSUN2 NTRK1 NUAK1 NUB1 NUBP2 NUCLEOLIN NUDT1 NUDT21 NUF2 NUFIP2 NUMA1 NUMB NUP107 NUP133 NUP153 NUP155 NUP160 NUP188 NUP205 NUP214 NUP37 NUP42 NUP43 NUP50 NUP54 NUP62 NUP85 NUP88 NUP93 NUP98 NUSAP1 NUTF2 NXF1 NXNL1 NXT1 OAS3 OGA OGFR OGT OLA1 P3H1 PA2G4 PABPC1 PABPC4 PABPN1 PAF1 PAN2 PAPOLA PARK7 PARN PARP1 PARP10 PARP12 PARP2 PATL1 PAWR PAX3 PAX6 PAXBP1 PAXIP1 PBRM1 PBX1 PCBD1 PCBP1 PCBP2 PCF11 PCGF1 PCGF2 PCGF3 PCGF5 PCGF6 PCK1 PCLAF PCNA PDCD11 PDCD4 PDCD5 PDE4DIP PDGFRA PDLIM1 PDS5A PDS5B PDXK PEG10 PELO PELP1 PER1 PER2 PES1 PFDN6 PFN1 PGD PGK1 PGR PGRMC1 PHB1 PHB2 PHC1 PHC2 PHC3 PHF1 PHF10 PHF12 PHF19 PHF21A PHF5A PHF8 PHKG2 PHLPP1 PIAS1 PIAS2 PIAS3 PIAS4 PICALM PIK3R1 PIK3R2 PIM1 PIN1 PIN4 PINX1 PKN1 PKN2 PLAGL1 PLCG1 PLEKHA1 PLEKHO1 PLK1 PLK4 PLRG1 PLSCR1 PMAIP1 PML PMS1 PMS2 PNKP PNN PNO1 POGZ POLA1 POLA2 POLB POLD1 POLD2 POLD3 POLD4 POLE POLE2 POLE3 POLE4 POLH POLI POLK POLR1A POLR1B POLR1C POLR1D POLR1E POLR1G POLR2A POLR2B POLR2C POLR2D POLR2E POLR2F POLR2G POLR2H POLR2I POLR2J POLR2K POLR2L POLR3A POLR3B POLR3C POLR3D POLR3E POLR3F POLR3G POLR3H POMP PON2 POP1 POP4 POP7 POT1 POU1F1 POU2F1 POU2F2 POU3F2 POU5F1 PPAN PPARA PPARD PPARG PPARGC1A PPARGC1B PPIA PPID PPIE PPIH PPIL1 PPIL3 PPM1G PPP1CA PPP1CB PPP1CC PPP1R10 PPP1R12A PPP1R13L PPP1R8 PPP1R9B PPP2CA PPP2R1A PPP2R2A PPP2R3B PPP2R5A PPP2R5C PPP2R5D PPP3CA PPP4R2 PPP4R3A PPP6R1 PPP6R3 PPRC1 PQBP1 PRAME PRC1 PRDM16 PRDM2 PRDX1 PRDX2 PRIM1 PRIM2 PRKAA1 PRKCB PRKCE PRKD1 PRKDC PRKN PRMT1 PRMT5 PRMT6 PRP4K PRPF19 PRPF3 PRPF31 PRPF38A PRPF39 PRPF4 PRPF40A PRPF6 PRPF8 PRSS23 PSIP1 PSMA2 PSMA4 PSMA6 PSMB10 PSMB8 PSMC2 PSMC3 PSMC4 PSMC5 PSMC6 PSMD1 PSMD10 PSMD11 PSMD12 PSMD13 PSMD14 PSMD2 PSMD3 PSMD4 PSMD5 PSMD7 PSMD8 PSMD9 PSME3IP1 PSME4 PSMG2 PSPC1 PTBP1 PTBP2 PTEN PTGS2 PTMS PTPA PTPN11 PTPN14 PTPN2 PTTG1 PUF60 PUM3 PURA PURB PUS1 PWP1 PWP2 PYM1 QKI RAC1 RACK1 RAD1 RAD17 RAD18 RAD21 RAD23A RAD23B RAD50 RAD51 RAD54L2 RAD9A RAE1 RAG1 RAG2 RAI1 RAI14 RALY RAN RANBP1 RANBP2 RANBP3 RANBP6 RANBP9 RANGAP1 RARA RARG RASSF1 RASSF2 RAVER1 RB1 RB1CC1 RBBP4 RBBP5 RBBP6 RBBP7 RBBP8 RBBP9 RBFOX1 RBL1 RBL2 RBM10 RBM14 RBM15 RBM17 RBM22 RBM23 RBM25 RBM28 RBM3 RBM39 RBM4 RBM42 RBM4B RBM5 RBM8A RBMS1 RBMX RBMXL2 RBPJ RBPMS RBX1 RCAN1 RCBTB1 RCC1 RCC2 RCHY1 RCOR1 RCOR3 RECQL RECQL4 RECQL5 REL RELA RELB RERE REST REV1 RFC1 RFC2 RFC3 RFC4 RFC5 RFWD3 RFX1 RFXANK RGS2 RHOA RICTOR RIF1 RING1 RIPK1 RIPK2 RLIM RMDN3 RMI1 RNASEH2B RNF10 RNF11 RNF111 RNF14 RNF146 RNF168 RNF2 RNF20 RNF25 RNF4 RNF40 RNF43 RNF7 RNF8 RNMT RNPS1 RO60 RORA RPA1 RPA2 RPA3 RPA4 RPAP1 RPAP2 RPL10 RPL10A RPL10L RPL11 RPL12 RPL13 RPL14 RPL15 RPL17 RPL18 RPL18A RPL19 RPL21 RPL22 RPL23 RPL23A RPL24 RPL26 RPL27 RPL27A RPL28 RPL29 RPL3 RPL30 RPL31 RPL32 RPL35 RPL36 RPL37A RPL38 RPL4 RPL5 RPL6 RPL7 RPL7A RPL8 RPL9 RPLP0 RPLP1 RPLP2 RPN2 RPP30 RPP38 RPP40 RPRD1A RPRD1B RPRD2 RPS10 RPS11 RPS12 RPS13 RPS14 RPS15 RPS15A RPS16 RPS17 RPS18 RPS19 RPS2 RPS20 RPS21 RPS23 RPS24 RPS25 RPS26 RPS27 RPS27A RPS27L RPS28 RPS29 RPS3 RPS3A RPS4X RPS5 RPS6 RPS6KA1 RPS6KA3 RPS6KA4 RPS6KA5 RPS7 RPS8 RPS9 RPSA RRAGA RREB1 RRM1 RRM2 RRM2B RRN3 RRP12 RRP15 RRP1B RRP9 RRS1 RSF1 RSL1D1 RTF1 RUNX1 RUNX1T1 RUNX2 RUNX3 RUVBL1 RUVBL2 RWDD3 RXRA RXRB RXRG RYBP RYK S100A4 S100A7 S100A9 SAE1 SAFB SAFB2 SALL4 SAMHD1 SAP130 SAP18 SAP30 SAP30BP SARNP SART1 SART3 SATB1 SATB2 SBDS SCAND1 SCMH1 SCML1 SEC13 SENP1 SENP2 SENP3 SENP6 SERBP1 SERPINB9 SERTAD2 SESN1 SESN2 SET SETD1A SETD1B SETD7 SETDB1 SF1 SF3A1 SF3A2 SF3A3 SF3B1 SF3B2 SF3B3 SF3B4 SF3B5 SFPQ SGF29 SGO1 SGO2 SH2B1 SHC1 SHMT1 SHOC2 SHPRH SHQ1 SIAH1 SIAH2 SIKE1 SIN3A SIN3B SINHCAF SIRT1 SIRT2 SIRT6 SIRT7 SIVA1 SKI SKIC8 SKIL SKP1 SKP2 SLC25A10 SLC2A1 SLTM SLU7 SMAD1 SMAD2 SMAD3 SMAD4 SMAD5 SMAD6 SMAD7 SMAD9 SMARCA1 SMARCA2 SMARCA4 SMARCA5 SMARCAD1 SMARCB1 SMARCC1 SMARCC2 SMARCD1 SMARCD2 SMARCD3 SMARCE1 SMC1A SMC2 SMC3 SMC4 SMC5 SMC6 SMG1 SMN1 SMN2 SMNDC1 SMU1 SMURF2 SMYD3 SNAI1 SNAI2 SNAP29 SNAPC1 SNAPC4 SNCAIP SND1 SNIP1 SNRNP200 SNRNP40 SNRNP70 SNRPA SNRPA1 SNRPB SNRPB2 SNRPC SNRPD1 SNRPD2 SNRPD3 SNRPE SNRPF SNRPG SNRPN SNU13 SNUPN SNW1 SOCS1 SOCS3 SOD1 SON SOX2 SOX6 SOX9 SP1 SP100 SP3 SP4 SPAG5 SPC24 SPC25 SPDYA SPEN SPI1 SPIN1 SPOP SPTBN1 SRA1 SRCAP SREBF1 SREBF2 SREK1 SRF SRP14 SRP19 SRP68 SRP72 SRPK1 SRPK2 SRRM1 SRRM2 SRRT SRSF1 SRSF10 SRSF11 SRSF2 SRSF3 SRSF4 SRSF5 SRSF6 SRSF7 SRSF8 SRSF9 SS18 SSB SSRP1 SSU72 SSX2 STAG1 STAG2 STAT1 STAT2 STAT3 STAT5A STAT6 STAU2 STIP1 STK24 STK38 STK38L STK4 STN1 STRBP STRIP1 STRN3 SUB1 SUDS3 SUGP1 SUMO1 SUMO2 SUMO3 SUMO4 SUPT16H SUPT3H SUPT5H SUPT6H SUPT7L SUV39H1 SUZ12 SVIL SWAP70 SYAP1 SYMPK SYNCRIP SYNE1 SYNE2 TACC2 TADA1 TADA2A TADA2B TADA3 TAF1 TAF10 TAF11 TAF12 TAF13 TAF15 TAF1A TAF1B TAF1C TAF1L TAF2 TAF3 TAF4 TAF4B TAF5 TAF5L TAF6 TAF6L TAF7 TAF8 TAF9 TAF9B TAL1 TANK TAOK2 TARDBP TAT TATDN1 TBL1X TBL1XR1 TBP TBPL1 TCEA1 TCEA2 TCEAL1 TCEAL2 TCEAL4 TCERG1 TCF12 TCF20 TCF3 TCF4 TCF7L2 TCOF1 TDG TDP2 TELO2 TEP1 TERF1 TERF2 TERF2IP TERT TEX10 TFAP2A TFAP2C TFAP4 TFCP2 TFDP1 TFDP2 TFIP11 TFPT TGFB1I1 TGFBR1 TGIF1 TGS1 THOC1 THOC2 THOC3 THOC5 THOC6 THOC7 THRA THRAP3 THRB TIA1 TIAL1 TIMELESS TIMM50 TINF2 TK1 TKT TLE1 TLE2 TLE5 TLK1 TLK2 TMPO TNFAIP1 TNFRSF10B TNIP1 TNKS TNPO1 TNPO3 TOE1 TOLLIP TOP1 TOP2A TOP2B TOP3A TOPBP1 TOPORS TOR1A TOR1AIP1 TOR1AIP2 TOX4 TP53 TP53BP1 TP53BP2 TP53RK TP63 TP73 TPR TPT1 TPX2 TRA2A TRA2B TRAF2 TRAF4 TRERF1 TRIB1 TRIM11 TRIM16 TRIM21 TRIM23 TRIM24 TRIM27 TRIM28 TRIM32 TRIM33 TRIM47 TRIM5 TRIM55 TRIM63 TRIM8 TRIP11 TRIP12 TRIP13 TRIP4 TRIP6 TRMT10C TRMT61A TRRAP TSC22D1 TSC22D3 TSEN15 TSEN2 TSEN34 TSEN54 TSNAX TSPYL2 TSR1 TTC5 TTN TUT4 TWIST1 TXN TXNL1 TYRO3 U2AF1 U2AF2 UBA2 UBA3 UBA5 UBA52 UBASH3A UBASH3B UBB UBC UBD UBE2A UBE2B UBE2C UBE2D1 UBE2D2 UBE2D3 UBE2E1 UBE2E3 UBE2I UBE2L3 UBE2N UBE2S UBE2V2 UBE2W UBE2Z UBE3A UBE3C UBE4B UBL4A UBOX5 UBQLN1 UBQLN2 UBQLN4 UBR4 UBR5 UBTF UBXN1 UBXN4 UBXN6 UCHL1 UCHL3 UCHL5 UFD1 UFM1 UHMK1 UHRF1 UHRF2 UIMC1 UNC45A UNG UPF1 USF1 USF2 USP1 USP10 USP11 USP15 USP2 USP21 USP22 USP25 USP28 USP3 USP36 USP37 USP39 USP4 USP7 USPL1 UTP14A UTP15 UTP18 UTP20 UTP4 UTRN VAMP2 VCP VDR VHL VIRMA VPS4B VPS72 VRK2 WAPL WBP11 WBP4 WDHD1 WDR12 WDR18 WDR26 WDR33 WDR36 WDR4 WDR43 WDR48 WDR5 WDR55 WDR77 WDR82 WDR83 WEE1 WIPI2 WIZ WRN WRNIP1 WWOX WWP1 WWP2 XAB2 XAF1 XBP1 XPA XPC XPO1 XPO4 XPO5 XPO7 XRCC1 XRCC3 XRCC4 XRCC5 XRCC6 XRN2 YAF2 YARS1 YBX1 YBX2 YBX3 YEATS2 YEATS4 YLPM1 YTHDC1 YWHAB YWHAE YWHAG YWHAH YWHAQ YY1 YY1AP1 ZBTB11 ZBTB14 ZBTB16 ZBTB2 ZBTB33 ZBTB35 ZBTB46 ZBTB7A ZBTB7B ZBTB9 ZC3H12A ZC3H14 ZC3H15 ZC3H18 ZC3HAV1 ZC3HC1 ZCCHC7 ZCCHC8 ZCRB1 ZEB2 ZFHX3 ZFP1 ZFP36L1 ZFP42 ZFP57 ZFP91 ZFPM2 ZFR ZFTRAF1 ZHX1 ZMIZ1 ZMIZ2 ZMYM2 ZMYM3 ZMYND11 ZMYND8 ZNF106 ZNF148 ZNF207 ZNF217 ZNF24 ZNF281 ZNF318 ZNF326 ZNF335 ZNF346 ZNF431 ZNF451 ZNF566 ZNF638 ZNF687 ZNF74 ZNF76 ZNF790 ZNF8 ZPR1 ZRANB1 ZRANB2 ZSCAN32 ZWINT ZYX
